Gene lists read by software from the paper's tables and supplementary files (Rummagene). Names were converted to human gene symbols, whatever the organism studied; row order is not kept.

Genes (1396): ABCA1 ABCC3 ABCG1 ABHD14B ABHD17C ABI3 ABI3BP ACHE ACKR1 ACOT2 ACOT4 ACP2 ACRBP ACSF3 ACSL5 ACSM5 ACTA2 ACTG2 ACVRL1 ACY3 ADA2 ADAM12 ADAM28 ADAMTS10 ADAMTS2 ADAMTS4 ADAMTS9 ADAMTSL2 ADAP2 ADCY4 ADGRA2 ADGRE2 ADGRG1 ADGRL4 ADPRH ADTRP AEBP1 AEN AFAP1L1 AFTPH AGFG2 AGMAT AGTRAP AHNAK AK8 AKAP7 AKNA AKR1A1 ALDH16A1 ALDH1A1 ALDH2 ALDH3A2 ALKBH7 ALOX15B ALPL AMIGO2 ANAPC16 ANGPTL2 ANGPTL4 ANKHD1-EIF4EBP3 ANKRD22 ANKRD29 ANKRD65 ANO1 ANO9 ANOS1 ANTKMT ANTXR1 APBB1 APEX2 APLNR APOBR APOC1 APOC2 APOL4 APOL6 APOM APRT AQP1 ARAP1 ARAP2 ARAP3 ARFGEF1 ARHGAP24 ARHGAP25 ARHGAP4 ARHGAP45 ARHGAP9 ARHGEF1 ARHGEF10L ARHGEF15 ARID5A ARL4C ARL6IP5 ARMCX1 ARMCX2 ARMH1 ARNT2 ARPIN ARRB1 ARRDC4 ARSA ARSD ASAH1 ASCL2 ASGR1 ASGR2 ASPHD2 ASRGL1 ATAD3C ATF5 ATF7IP2 ATG2A ATIC ATOX1 ATP1A4 ATP2A3 ATP5F1D ATP5MC2 ATP5MG ATP6V0B ATP6V0C ATP6V0D1 ATP6V0D2 ATP6V0E1 ATP9A AURKC B3GALT4 B3GAT1 B3GNT7 BACC1 BACE2 BACH2 BAG3 BASP1 BCAM BCAS4 BCL11A BCL2A1 BCL2L10 BEND5 BEX4 BFSP2 BHLHE40 BICDL1 BID BIK BIN1 BIN2 BIRC7 BLOC1S1 BLVRA BOC BOLA2B BRI3 BTBD6 BTG1 C11orf96 C19orf38 C1QTNF1 C1QTNF5 C1orf115 C1orf162 C1orf54 C3orf52 C5orf46 C5orf63 C6orf62 CA9 CADM3 CADPS2 CALD1 CALHM6 CAPG CAPN2 CAPN3 CAPNS1 CARD16 CARMIL3 CASS4 CAVIN1 CAVIN3 CBR3 CBX7 CCDC102B CCDC107 CCDC141 CCDC159 CCDC180 CCDC22 CCDC6 CCDC80 CCDC88C CCM2L CCN1 CCN2 CCN4 CCN5 CCND2 CCNI2 CD22 CD302 CD37 CD52 CD53 CD63 CD68 CD72 CD82 CDC42EP1 CDC42EP4 CDC42EP5 CDC42SE2 CDH11 CDH3 CDH5 CDK18 CDK2AP2 CDK5R1 CEACAM21 CEBPD CELSR1 CEMIP2 CERKL CES1 CETP CFAP251 CFAP68 CFLAR CGNL1 CHCHD1 CHCHD10 CHCHD6 CHI3L2 CHL1 CHN1 CHN2 CHRDL1 CHRNA1 CHST11 CHST15 CIB2 CILP CIMAP1B CISD3 CLDN14 CLDN5 CLEC12A CLEC14A CLEC17A CLEC3B CLEC9A CLIC2 CLIC5 CLPTM1L CMPK2 CNOT1 CNP CNPPD1 CNRIP1 COBLL1 COL11A1 COL14A1 COL15A1 COL16A1 COL18A1 COL4A1 COL4A2 COL5A1 COL5A2 COL5A3 COL6A1 COL6A2 COL6A3 COL8A2 COMMD1 COMMD9 COMP COPZ2 CORO1B CORO2A COX7A1 COX7C COXFA4L3 CP CPE CPNE2 CPNE5 CPQ CPVL CPXM1 CPXM2 CREBL2 CREG1 CRISPLD2 CRYBB1 CRYGS CRYL1 CSKMT CSTA CSTB CTHRC1 CTPS2 CTSA CTSL CTSO CTSZ CUL3 CUL9 CUZD1 CYB561A3 CYB5A CYB5R2 CYGB CYP1B1 CYP27A1 CYP2S1 CYP7B1 CYRIB CYYR1 DAB2 DBNDD2 DBP DDX54 DEF6 DEMA1 DENND1C DENND2D DEPP1 DES DGAT1 DGCR6L DHRS3 DHRS4L2 DHRS9 DHX9 DIPK2B DMXL1 DMXL2 DNAAF9 DNAH8 DNAJC15 DNAJC5B DNAJC7 DNASE1L2 DNLZ DNTTIP2 DOC2B DOCK10 DOCK11 DPEP2 DPT DRAM1 DRC9 DSC2 DTHD1 DTNBP1 DTX2 DUS2 DUSP1 DUSP2 DUSP23 DUSP29 DUSP6 DYRK4 DYSF EAF2 ECSCR EDF1 EEF1D EEF1G EEIG1 EFEMP1 EFEMP2 EFHD2 EFNA1 EGFL6 EGFL7 EGFLAM EGLN3 EGR2 EHD2 EHD3 EIF3C EIF3F EIF3L ELK3 ELL2 ELL3 EMCN EMG1 EMID1 EMILIN1 EMILIN2 EML6 EMP1 ENG ENPEP ENPP4 ENTPD1 EPB41L3 EPHX1 EPOP EPSTI1 ERG ERVV-1 ESCO1 ETV7 EVA1C EVI2A EVI2B EXOC3L1 EXOC3L2 EXOC3L4 EXOC6 F5 F8A1 FA2H FABP3 FAM107A FAM110D FAM117B FAM167B FAM174C FAM20A FAM53B FAM89B FANCF FAP FBH1 FBLIM1 FBLN1 FBLN2 FBLN5 FBLN7 FBN1 FBP1 FBRS FBXO15 FBXO2 FBXO6 FCHO2 FCMR FCRL2 FCRL3 FCRL6 FCRLA FDCSP FDXACB1 FERMT3 FGD5 FGFR1 FGL2 FHAD1 FHL3 FIBIN FILIP1L FKBP10 FKBP2 FKBP9 FLNA FLT4 FLVCR2 FMNL1 FMNL2 FMNL3 FMO1 FMO2 FMO3 FMOD FNDC1 FOSL2 FOXO1 FOXP4 FPR1 FPR3 FRMD4B FRZB FSTL1 FTCDNL1 FTL FUCA1 FUOM FXYD6 G0S2 GAA GABARAP GADD45B GADD45G GADD45GIP1 GALNT11 GALNT14 GALNT18 GALNT6 GAS1 GASK1B GATM GBGT1 GBP4 GCA GCFC2 GCHFR GCSAM GDF7 GDI2 GFPT2 GGACT GGTA1 GIMAP1 GIMAP1-GIMAP5 GIMAP2 GIMAP4 GIMAP5 GIMAP6 GIMAP7 GIMAP8 GIPC3 GJA4 GJA5 GLIPR2 GLMP GLUL GMDS GMFG GMPR GNA14 GNAZ GNG10 GNG11 GNG2 GNPDA1 GNS GOT2 GPIHBP1 GPNMB GPR137B GPR141 GPR160 GPR34 GPR4 GPR84 GPR85 GPRIN3 GPX3 GPX7 GPX8 GRAMD1B GRAP GRHPR GRINA GSAP GSPT2 GSTK1 GTSF1 GTSF1L GUCY1A1 GUCY1B1 GYPC GZMK H1-5 H2AJ H2AX H3-3A HAAO HAPLN3 HBA1 HBA2 HBB HCFC1R1 HDAC7 HEBP1 HENMT1 HEXB HEYL HIBCH HIGD1B HK3 HLF HMCN2 HOPX HOXD8 HOXD9 HPS1 HS3ST1 HS3ST3A1 HSBP1L1 HSD11B1 HSD17B14 HSD17B4 HSD17B8 HSD3B7 HSPA12B HSPA6 HSPB1 HSPB8 HSPBAP1 HSPG2 HTR3A HTRA3 HTRA4 HVCN1 IFI44 IFITM10 IGFBP3 IGFBP5 IGFBP7 IGFLR1 IL40 IL4I1 INPP5F INSL3 IQSEC2 ISLR ITGB4 ITIH5 ITM2A ITM2B ITPR1 ITSN2 JAKMIP1 JAZF1 JCAD JDP2 KANK3 KBTBD3 KBTBD8 KCNA3 KCNE3 KCNE4 KCNIP2 KCNJ10 KCNJ2 KCNJ5 KCNK13 KCNMA1 KCNMB3 KCTD12 KEL KIAA0040 KIAA1217 KIAA1755 KIFC3 KIN KLF5 KLHDC7B KLHDC8B KLHL14 KMO KMT2B KREMEN1 KRT5 LAMA4 LAMB1 LAMB2 LAMTOR1 LAP3 LAPTM5 LAYN LBH LBX2 LDB2 LDOC1 LGALS2 LGI2 LHPP LIMD2 LINGO1 LITAF LMO2 LOXL1 LPAR1 LPAR5 LPAR6 LRMDA LRP1 LRRC25 LRRC32 LRRK2 LTBP2 LUM LY6H LYPD5 LYPLAL1 LYSMD2 LYVE1 MACROH2A2 MAF MAGEA9 MAGEA9B MAGEH1 MAJIN MAL MAN1C1 MAN2B1 MAOB MAP1LC3A MAP1S MAP3K21 MAP3K7CL MAP4K1 MARCKS MAST4 MBD2 MCAM MCF2L MCM5 MCRIP1 MCUR1 MDFI MDFIC MDN1 MED16 MEF2B MEI1 METTL18 MFAP2 MFAP4 MFSD2B MGAT3 MGAT4A MGMT MGP MICALL2 MIEN1 MIMS2 MIOX MLKL MMP12 MMP19 MMP23B MMRN1 MMRN2 MOB1A MOB3C MORC2 MPEG1 MPND MPZL2 MRAS MRC2 MREG MRPL1 MRPL17 MRPL43 MRPL53 MRPS16 MRPS34 MS4A4A MS4A6A MS4A7 MSC MSR1 MSRA MSRB2 MT1E MT1F MT1H MT1M MTMR14 MTURN MTUS1 MVP MXRA5 MXRA7 MYL5 MYL9 MYO15B MYO18B MYO1B MYO1D MYO1F MYO5B MYO5C MYO7A MYZAP N4BP2L1 NAA38 NAALADL1 NAB1 NACA NACA2 NAGK NAIF1 NAPRT NAXE NBAS NCAPH2 NCEH1 NDN NDRG2 NDUFAF8 NECAP2 NECTIN4 NENF NES NEURL1B NFE2L3 NFIB NFKBIE NHERF2 NIBAN2 NIBAN3 NID1 NID2 NINJ1 NINJ2 NIPBL NKG7 NME2 NME3 NNMT NOC4L NOL4 NOL9 NOP53 NOPCHAP1 NOS3 NOSTRIN NOTCH3 NPAS2 NPC2 NPIPA8 NPIPB3 NPL NPM3 NPR1 NR2C2AP NR2F2 NRBF2 NRP1 NRP2 NSMCE1 NSMCE4A NUDT1 NUDT8 NUP214 NXF1 OAF OBSL1 OLFM1 OLFML1 OLFML2B OLFML3 OPLAH OR2I1 ORMDL2 OTUD1 OTULINL OVCA2 P2RX4 P2RY13 P2RY6 PABPC1 PALD1 PALLD PALMD PAOX PAPLN PAPSS2 PARD6A PARM1 PARP12 PARP14 PARVA PARVG PASK PCBD1 PCDH1 PCDH12 PCDH17 PCDHGC3 PCED1B PCNT PCOLCE PCSK6 PDE6B PDE6G PDGFRA PDGFRB PDK3 PDLIM3 PDLIM4 PDPN PEPD PES1 PEX16 PFKFB3 PGF PGGHG PGLS PGM5 PHETA2 PHLDB1 PHYHD1 PIGY PIK3IP1 PILRA PIM1 PIM2 PITPNC1 PIWIL4 PKD2L1 PKDCC PKIG PLA1A PLAAT3 PLAAT4 PLAC9 PLAU PLAUR PLBD1 PLD3 PLEKHA7 PLEKHG1 PLEKHG3 PLEKHG7 PLEKHO1 PLEKHO2 PLN PLPP3 PLTP PLXDC1 PLXDC2 PLXND1 PMP22 PNRC1 POLD4 POLRMT POPDC2 POU2AF3 POU3F1 PPFIBP2 PPIC PPP1CA PPP1R11 PPP1R16B PPP1R18 PPP1R1A PPRC1 PRAME PRDX6 PRPSAP2 PRR13 PRR5L PRRX1 PRSS23 PRXL2C PSAP PSENEN PSTPIP2 PTGDS PTGFRN PTGR1 PTP4A3 PTPN18 PTPN7 PTPRM PVRIG PXDC1 PYHIN1 QPCT R3HDM4 RAB13 RAB20 RAB29 RAB31 RAB42 RAB4B RAI14 RAI2 RAMACL RAMP2 RAMP3 RAPGEF5 RARRES1 RASAL1 RASGEF1A RASGRF1 RASGRP2 RASGRP3 RASIP1 RASL11A RASL12 RASSF4 RASSF5 RBM38 RBP1 RBP5 RBP7 RBPMS RCN3 RCSD1 RECQL4 REM1 RENBP RERG RESF1 RETREG3 RFLNA RGCC RGL1 RGMA RGS10 RGS13 RGS3 RHEX RHOB RHOF RHOG RHOJ RHOU RIN2 RINL RIOK2 RIPOR2 RIPOR3 RMC1 RNASE1 RNASEH2C RNASEK RNASET2 RNF130 RNF144B RNF183 RNF213 RNFT2 RNH1 RNPEPL1 ROBO4 RPA1 RPL10 RPL13 RPL15 RPL17-C18orf32 RPL19 RPL23A RPL24 RPL27A RPL28 RPL32 RPL36 RPL37 RPL5 RPL6 RPL8 RPLP2 RPS19BP1 RPS2 RPS20 RPS27 RPS28 RPS7 RPS8 RRAGD RRP12 RRP8 RSPO3 RTL8B RTL8C RTN1 RTP4 RTRAF RTTN RUBCNL S100A10 S100A11 S100A16 S100A6 SAC3D1 SAMD3 SAMD9L SAT1 SCARA5 SCARB2 SCARF1 SCIMP SCO2 SDC2 SDC3 SDC4 SDCBP SDK1 SDS SDSL SEC11C SEC16A SELENBP1 SELENOM SELENOP SEMA3F SEMA6B SENP3 SERPINA9 SERPINB1 SERPINB6 SERPINB8 SERPINH1 SF3B4 SFRP4 SFXN4 SGF29 SGK1 SGSH SH2B2 SH2D2A SH3BGRL3 SH3BP2 SH3PXD2B SHANK3 SHE SHISA8 SHISAL2A SHTN1 SIGLEC10 SIGLEC5 SIGLEC8 SIPA1 SIRAL1 SIRPB2 SLA SLAMF8 SLC12A3 SLC15A3 SLC15A4 SLC22A3 SLC25A24 SLC25A45 SLC26A11 SLC27A3 SLC29A3 SLC2A13 SLC2A5 SLC31A2 SLC35D2 SLC35F6 SLC37A2 SLC44A1 SLC45A4 SLC46A3 SLC49A3 SLC66A3 SLC67A1 SLC6A12 SLC6A16 SLC9A9 SLCO2A1 SLCO2B1 SLX1A SMAP2 SMCO4 SMDT1 SMIM22 SMIM43 SMKR1 SMOC2 SMPD1 SMPDL3A SNCG SNRNP35 SNX18 SNX20 SNX33 SNX8 SNX9 SOD2 SOD3 SORBS3 SOWAHD SOX17 SOX18 SOX5 SP110 SPARCL1 SPATS2L SPG11 SPIB SPIC SPMIP7 SPOCK2 SPRY1 SQOR SRGN SRPX2 ST14 ST3GAL5 STAG3 STAP2 STARD10 STARD8 STC1 STK33 STRA6 STX11 SULF1 SULF2 SULT1A3 SULT1A4 SULT1C2 SUPV3L1 SURF1 SURF2 SYBU SYNE2 SYNGR2 SYNPO SYS1 SYTL1 TAF10 TAF4B TAGAP TAGLN TAS1R1 TBC1D1 TBC1D2 TBC1D22A TBL3 TBXAS1 TCAF2 TCEAL4 TCEAL8 TCEAL9 TCL1A TCN2 TDO2 TEAD2 TEKT5 TENT5C TEP1 TESPA1 TFEC TFPI TG TGFB1I1 TGFBI TGIF1 TGIF2-RAB5IF TGM2 THADA THBS2 THEMIS2 THRB THYN1 TIE1 TIFAB TIMD4 TIMM13 TIMP3 TINF2 TKFC TLN1 TM4SF1 TM4SF18 TMC5 TMC6 TMC8 TMEM119 TMEM138 TMEM144 TMEM150B TMEM150C TMEM163 TMEM179B TMEM204 TMEM219 TMEM238 TMEM243 TMEM256 TMEM265 TMEM273 TMEM37 TMEM51 TMEM74B TMEM81 TMEM86A TMPRSS6 TMT1A TMT1B TNC TNFAIP2 TNFAIP8 TNFSF12-TNFSF13 TNS1 TNS2 TOGARAM2 TOMM22 TOP6BL TOX2 TP53I11 TP73 TPM1 TPM2 TPP1 TPPP3 TPSB2 TRAF5 TRAPPC12 TRAPPC8 TRIM47 TRMT112 TRPM2 TRPV2 TSG101 TSHZ2 TSPAN10 TSPAN13 TSPAN15 TSPAN33 TSPAN7 TSPO TSPYL5 TSR3 TSTD1 TTC7B TTYH2 TUBA4A TUBGCP2 TXNDC11 TXNL4A TYMP TYSND1 UACA UBE2L6 UCP2 ULK2 UMAD1 UNC5B USF2 USF3 USP34 USP6NL UTS2 VAC14 VAMP5 VASH1 VCAN VCF2 VDR VIM VIRMA VMO1 VNN2 VPS11 VWA1 VWA3B VWA5A VWF WASHC3 WDFY4 WDR46 WDR81 WNT10A WNT6 WSB2 XK YARS2 YBEY ZACN ZBED2 ZBTB48 ZC3H12D ZDHHC12 ZDHHC14 ZFP36 ZGLP1 ZMAT1 ZMYND15 ZNF101 ZNF14 ZNF141 ZNF18 ZNF185 ZNF232 ZNF267 ZNF296 ZNF32 ZNF366 ZNF385C ZNF438 ZNF467 ZNF511 ZNF524 ZNF563 ZNF575 ZNF581 ZNF595 ZNF600 ZNF608 ZNF688 ZNF706 ZNF710 ZNF805 ZNF814 ZNF831 ZNF860 ZNHIT2 ZNRF2
Column: 42003_2022_4075_MOESM4_ESM.xlsx-BRCA_and_DLBC_Analyses-Unnamed_1
Caption: unable to recapitulate the immune signatures of the primary tumors7 (see “Methods”, Supplementary Fig. **1**)  Supplementary Data 1

Genes (1253): ABCA5 ABCB6 ABCG1 ABHD14A ABHD14B ABHD17A ABI3 ACAN ACAP1 ACKR1 ACKR3 ACKR4 ACOT4 ACOX3 ACRBP ACSL5 ACTA2 ACTC1 ACTG2 ACVRL1 ADA2 ADAMTS2 ADAMTS4 ADAMTS9 ADAMTSL2 ADAMTSL4 ADAP2 ADCY4 ADGRA2 ADGRE2 ADGRF5 ADGRL4 ADH7 ADO ADORA3 AEBP1 AFTPH AGAP2 AHDC1 AKNA AKR1B15 AKR7A3 ALDH3B2 ALG12 ALKBH7 ALMS1 ALOX15B ALOX5AP ALPL ANGPTL4 ANKHD1-EIF4EBP3 ANKRD22 ANKRD37 AOC1 APCDD1 APEX2 APLNR APOBR APOC1 APOC2 APOL4 APOL6 AQP1 ARFGEF1 ARHGAP1 ARHGAP10 ARHGAP15 ARHGAP25 ARHGAP30 ARHGAP44 ARHGAP9 ARHGDIB ARHGEF11 ARHGEF15 ARID5A ARID5B ARL8A ARMC7 ARMCX1 ARRDC3 ARSA ASCL2 ASPG ASPHD2 ATAT1 ATN1 ATP10B ATP13A2 ATP5F1D ATP5MG ATP6V0C AVIL AVPR1A B3GNT7 B3GNT8 B4GALT2 BACE2 BAG1 BBLN BCKDK BCL11A BCL2A1 BCL2L10 BCL7C BCORL1 BEND5 BEX4 BHLHE40 BIN2 BIRC6 BLOC1S5 BOLA2B BORCS5 BPHL BRSK2 BTBD6 BTG1 BTG2 C11orf96 C12orf57 C18orf21 C19orf38 C19orf53 C1QTNF5 C1orf162 C1orf21 C1orf54 C2CD4B C2orf81 C8orf82 CA14 CA9 CABIN1 CAD CALHM2 CALHM6 CAMK2N1 CAMSAP3 CAPN3 CAPN6 CARM1 CARS2 CASKIN2 CAVIN3 CBLC CC2D1A CCDC102B CCDC107 CCDC149 CCDC159 CCDC174 CCDC22 CCDC3 CCDC6 CCM2L CCN4 CCND2 CCNI CCNI2 CD37 CD52 CD53 CD72 CDC16 CDC42EP5 CDH11 CDH19 CDH3 CDH5 CDK18 CDK5R1 CDKAL1 CEACAM21 CEACAM5 CEACAM7 CEBPD CEL CELF2 CERS4 CES1 CETP CGREF1 CHADL CHCHD10 CIB2 CIDEB CIMAP1B CIMAP1C CIMAP3 CITED4 CLCA2 CLCA4 CLDN5 CLEC14A CLEC3B CLIC2 CLIC6 CMPK2 CNN1 CNRIP1 CNTNAP2 COL10A1 COL12A1 COL15A1 COL18A1 COL4A1 COL4A2 COL5A1 COL5A2 COL5A3 COL6A1 COL6A2 COL6A3 COL9A1 COMMD1 COMMD6 COMMD9 COMP COX20 COX4I2 COX7A1 COXFA4L2 COXFA4L3 CPNE5 CPQ CPTP CPXM1 CPXM2 CRAT CRIPT CRISPLD2 CRYAB CRYL1 CSGALNACT1 CSPG4 CSRNP1 CST1 CSTA CSTB CTBS CTDSP1 CTHRC1 CTNNA2 CTSO CXCL17 CXorf65 CYB5R2 CYB5R3 CYGB CYP20A1 CYP27A1 CYP2C18 CYTH4 CYTIP CYYR1 DAB2 DBNDD2 DCAF12 DCAF15 DCHS1 DCLK1 DCP1B DDR2 DEGS2 DENND1A DENND2B DENND2C DENND2D DENND6A DENND6B DEPP1 DES DEXI DGAT1 DGKZ DHRS12 DIAPH2 DIO2 DIPK1C DIPK2A DIPK2B DLGAP4 DNAAF11 DNAJC4 DNASE1L3 DNLZ DNMT3A DOC2B DOCK11 DOCK6 DORIP1 DPEP2 DSC2 DSG1 DTNBP1 DTX2 DUSP16 DUSP18 DUSP2 DUSP23 DUSP6 DUSP7 DYM DYSF ECHDC3 ECM2 ECSCR EEIG1 EEIG2 EFCC1 EFEMP2 EFNA1 EFNA3 EFS EGFL6 EGFLAM EGLN3 EGR2 EHMT2 EIF3C EIF3L EIF4EBP2 EIF4EBP3 ELAPOR1 ELK1 ELN EMCN EMID1 EMILIN1 EMILIN2 ENG ENPEP ENTPD1 ENTPD3 ENTREP1 ENTREP3 EPB41L3 EPSTI1 ERBB3 ERG ESCO1 ESM1 ETNK1 ETS2 ETV7 EVA1C EVI2B EXOC3L1 EXOC3L2 EYA2 F13A1 F2RL2 F5 FA2H FAAP20 FABP3 FAM107A FAM110C FAM110D FAM117B FAM124A FAM13A FAM149A FAM162B FAM167B FAM174C FAM20A FAM222B FAM228B FAM3B FAM3D FAM53B FAM78A FAM78B FAM89A FAM89B FAM8A1 FARP1 FBLN5 FBP1 FBRS FBRSL1 FBXL5 FBXO42 FBXO46 FDCSP FERMT3 FGD2 FGD5 FGL2 FHDC1 FHIT FHL3 FHL5 FIBIN FILIP1L FKBP7 FLT4 FMO1 FMO2 FMO3 FMOD FN3K FNDC1 FNDC10 FNDC4 FNIP2 FOXO1 FOXP2 FOXP4 FOXQ1 FOXS1 FPR1 FPR3 FREM1 FRY FXYD3 FXYD6 FZR1 GABRD GADD45G GADD45GIP1 GALM GALNT15 GALNT4 GAREM2 GAS1 GATAD2B GATM GBP4 GCFC2 GGACT GGTA1 GIMAP1 GIMAP1-GIMAP5 GIMAP4 GIMAP5 GIMAP6 GIMAP7 GIMAP8 GIPC3 GIT1 GJA4 GJA5 GJB1 GJB2 GJB6 GLIPR2 GLTP GM2A GMFG GNA13 GNA14 GNA15 GNAI2 GNG2 GNG4 GP1BB GPM6B GPNMB GPR137B GPR153 GPR160 GPR34 GPR4 GPRIN3 GPX7 GRAMD1B GRAP GRINA GSDMC GSTM2 GSTM5 GTF3A GTSF1 GUCY1A1 GUCY1B1 GYG2 GYPC GZMK H1-10 H1-4 H1-5 HAAO HBA1 HBA2 HBB HCFC1 HEBP2 HECA HELZ2 HEPH HES4 HEYL HGH1 HID1 HIGD1B HIVEP1 HK2 HK3 HNRNPU HOPX HPGDS HS1BP3 HS3ST1 HS3ST2 HSD11B1 HSD17B14 HSD3B7 HSPA12B HSPA6 HSPB2 HSPB6 HSPG2 HTRA3 HVCN1 IDH2 IGFBP3 IGFBP5 IGFBP7 IGFLR1 IGIP IGSF11 IGSF21 IMPA2 INTS1 INTS10 INTS5 IPMK IQGAP2 IRAG1 IRF2BP1 IRF2BPL IRX3 ISLR ISYNA1 ITGB4 ITM2A ITM2B IVNS1ABP JCAD JCHAIN JMJD1C JUP KANK3 KAT2B KCND3 KCNE3 KCNJ2 KCNK7 KCTD12 KDM5B KDSR KHDRBS3 KIF26B KIN KLF16 KLF3 KLF5 KLHDC3 KLHDC8B KLK12 KLK13 KRT6B KRT6C LAGE3 LAMA4 LAMC3 LAMP5 LAPTM5 LARGE2 LBH LDB2 LDHD LDOC1 LGALS7 LGALS7B LGI2 LHFPL3 LHPP LHX2 LIMD2 LIMS2 LIN7C LINGO1 LIX1L LMO2 LMOD1 LNX2 LPAR6 LRATD1 LRFN3 LRG1 LRP1 LRP3 LRRC25 LRRC32 LRRC41 LRRC8B LRRC8C LRRCC1 LRRN4CL LTBP2 LTC4S LUM LYPD5 LYSMD2 LYVE1 MAF MAGEA9B MAGI2 MAGIX MALL MAML3 MAN1A1 MAN1C1 MAN2B1 MAP1LC3A MAP1LC3B2 MAP1S MAP3K6 MAP4K1 MAPK4 MARCKSL1 MARK1 MARK2 MAST3 MAST4 MAZ MBD2 MBNL2 MCAM MCRIP1 MCRIP2 MCUR1 MDFI MDM2 MED12 MED16 MED26 MEDAG MEI1 MESP1 MEX3D MFAP2 MFAP3L MFAP4 MFSD2B MGP MIDN MIER2 MIMS2 MLANA MMP10 MMP11 MMP12 MMP19 MMP23B MMP24OS MMP3 MMRN2 MOB3A MOB3B MOV10 MPEG1 MPND MPPED2 MPST MRAP2 MRC2 MREG MRGPRF MRPL53 MRPL57 MS4A14 MS4A4A MS4A6A MS4A7 MSR1 MSRB2 MSX2 MT1H MT1M MTURN MUC1 MXD1 MXI1 MXRA5 MXRA8 MYCL MYCT1 MYH11 MYL9 MYO15B MYO1D MYO1F MYO7A MYO9B MYPOP N4BP2L1 NAALADL1 NACA2 NAGA NAPRT NBAS NBDY NCOA1 NDN NDRG2 NEB NEIL2 NENF NES NEURL1B NFIA NFIB NFIC NFKBIE NHSL1 NID1 NINJ2 NKG7 NKRF NME2 NME4 NME5 NNMT NOA1 NOC4L NOCT NOL9 NOSTRIN NOTCH3 NOVA2 NOXA1 NPAS2 NPIPB3 NPL NPRL3 NPTX2 NQO2 NR2F6 NR4A1 NR4A2 NREP NRN1 NRROS NSG1 NUDT4B NUP214 NUPR2 NXT2 OCEL1 OGN OLFM2 OLFML1 OLFML2B OLFML3 OLIG1 OR2I1 OST4 OTUD1 OVOL1 P2RY13 P4HA1 PABPC1 PACRG PAEP PALD1 PAPOLG PAQR8 PARD6A PARM1 PARS2 PARVG PCBD1 PCDH12 PCDH17 PCDH18 PCDHB11 PCDHGA10 PCGF2 PCOLCE PCP4 PDE1A PDGFRA PDGFRB PDK1 PDK3 PDLIM3 PDPN PDXP PDZRN3 PER2 PGCKA1 PGF PGLS PHACTR1 PHC2 PHETA2 PHF1 PHYH PHYHD1 PI4KA PIGY PIK3R5 PILRA PIM3 PITPNC1 PKIG PLA1A PLAC9 PLAT PLBD1 PLCB2 PLCD1 PLEKHA3 PLEKHO1 PLEKHO2 PLIN2 PLN PLPP3 PLPPR4 PLSCR4 PLTP PLXDC1 PMP22 PNCK PNPLA6 PNRC1 POF1B POFUT4 POGK POLRMT POPDC2 POU3F1 PPDPF PPFIBP2 PPP1R11 PPP1R13B PPP1R14A PPP1R1B PPP1R21 PPP1R3B PPP1R3G PPP2R5A PPP4R3B PPRC1 PRAF2 PRAP1 PRKG1 PROM2 PRR12 PRR14 PRR15L PRRC2A PRRG4 PRRX1 PRRX2 PSENEN PTGDS PTGIR PTK7 PTOV1 PTP4A3 PTPN18 PTPN23 PTPN7 PXDC1 QPCT R3HDM4 RAB20 RAB25 RAB31 RAB38 RAB3A RAB3D RAB4B RAI2 RALGAPA2 RALGDS RAMACL RAMP2 RAMP3 RAP2A RAPGEF4 RASGEF1B RASGRP3 RASIP1 RASL11A RASL12 RASSF4 RAVER1 RBP1 RBP7 RCAN2 RCOR2 RCSD1 REG1A RENBP RETREG2 RETREG3 REXO1 RFNG RGCC RGMA RGS16 RGS2 RHBDD2 RHOB RHOG RHOJ RHOQ RIPPLY3 RLF RNASE1 RNASE2 RNASE4 RNASET2 RNF122 RNF144A RNF149 RNF2 RNF208 RNF213 RNF5 RNFT2 RNPEPL1 ROBO4 ROR2 RPL17-C18orf32 RPL18A RPL27A RPL28 RPL29 RPL32 RPL36 RPL8 RPLP2 RPS2 RPS28 RPS3A RPS4Y1 RPS7 RPS8 RRAGD RREB1 RTL8A RTL8C RTN1 RTP4 RUSC2 RYBP S1PR2 SACK1B SACK1C SACK1H SAMD1 SAMD10 SCAP SCARF1 SCGB3A1 SCIMP SDCBP2 SDS SEC16A SELENOM SELENON SELENOP SELENOW SEMA3F SEMA6A SERPINA4 SERPINB1 SESN1 SF3A2 SFRP4 SFXN4 SGK1 SH2D3C SH3BGRL SH3BGRL3 SH3GL1 SH3GLB1 SHANK3 SHC2 SHE SHROOM1 SIGLEC10 SIPA1 SIRPB2 SKI SLA SLAMF8 SLC10A6 SLC15A3 SLC16A10 SLC19A2 SLC19A3 SLC24A3 SLC25A23 SLC27A3 SLC2A3 SLC35F6 SLC38A5 SLC49A3 SLC5A1 SLC66A3 SLC6A1 SLC9A1 SLCO2A1 SLCO2B1 SLX1A SMAP2 SMDT1 SMIM22 SMOC2 SNU13 SNX18 SNX20 SNX33 SOD3 SORBS1 SOWAHC SOX10 SOX18 SOX7 SP110 SPARCL1 SPAST SPATA6 SPATA7 SPDYE16 SPG11 SPINK1 SPRY1 SPRY4 SRD5A3 SRGN SRM SRRD SSBP4 ST14 ST3GAL5 ST8SIA4 STARD10 STC1 STK32A STMP1 STOX1 SUFU SUGCT SULF1 SULF2 SULT2B1 SWT1 SYDE1 SYN1 SYNE2 SYNJ2BP-COX16 TAF3 TAGAP TAGLN TAMALIN TBC1D2B TBC1D9 TBX2 TC2N TCAF2 TCEA3 TCF4 TCF7L1 TCN2 TECR TENT5C TESK1 TGDS TGIF1 TGIF2-RAB5IF THADA THAP4 THBS2 THEM6 THEMIS2 THNSL2 TIAM2 TIE1 TIGD5 TIMM13 TIMP3 TLE2 TLN1 TMC5 TMEM108 TMEM117 TMEM119 TMEM120A TMEM127 TMEM131 TMEM150B TMEM150C TMEM158 TMEM179B TMEM201 TMEM204 TMEM219 TMEM238 TMEM273 TMEM37 TMEM88 TMEM97 TMOD2 TMPRSS11D TNS1 TNS2 TNS4 TNXB TOR1AIP2 TOX3 TP73 TPM2 TPP1 TPPP3 TPRG1L TPSB2 TPT1 TRAF3IP3 TRAPPC12 TRAPPC5 TRAPPC8 TRAPPC9 TRIB2 TRPC6 TRPM2 TRPV2 TSG101 TSHZ1 TSPAN18 TSPAN33 TSPAN7 TTC22 TTC7B TTLL4 TUBA1A TUBB4A TUSC1 TXNDC11 TYMP UBAC2 UBALD2 UBE2D4 UBE2L6 UBE2Q2 UBQLN2 UBXN6 UGT2B15 UNC5B UQCR11 USF3 USHBP1 USP34 USP38 VASH1 VCAN VIM VIRMA VMA21 VMO1 VPS13C VPS37C VSNL1 VSTM4 VWA1 VWA5A VWF WDFY4 WDTC1 WIZ WNT11 WNT2 XAGE1A XG XKRX YPEL3 ZACN ZBED1 ZBTB45 ZBTB47 ZBTB7C ZC3H3 ZDHHC14 ZDHHC8 ZDHHC9 ZEB2 ZFP36 ZMIZ1 ZMIZ2 ZMYND12 ZNF14 ZNF182 ZNF184 ZNF213 ZNF219 ZNF25 ZNF253 ZNF254 ZNF296 ZNF317 ZNF319 ZNF32 ZNF358 ZNF362 ZNF395 ZNF398 ZNF426 ZNF438 ZNF440 ZNF443 ZNF484 ZNF506 ZNF511 ZNF521 ZNF524 ZNF557 ZNF562 ZNF564 ZNF57 ZNF571 ZNF574 ZNF575 ZNF577 ZNF627 ZNF652 ZNF671 ZNF677 ZNF687 ZNF691 ZNF703 ZNF706 ZNF709 ZNF711 ZNF750 ZNF800 ZNF805 ZNF836 ZNF846 ZNF865 ZNF883 ZNF91 ZNRF2 ZSCAN18 ZSWIM4 ZYG11B
Column: 42003_2022_4075_MOESM4_ESM.xlsx-TCGA-110_analysis-SVM_analysis_of_TCGA-CCLE_subset_to_the_TCGA-110_cell_lines_and_corresponding_TCGA_diseases
Caption: unable to recapitulate the immune signatures of the primary tumors7 (see “Methods”, Supplementary Fig. **1**)  Supplementary Data 1

Genes (98): A2M ALDH1L1 APCS ATF3 BAG3 BHMT BTG1 C1QA C1QB C1R CD14 CD74 CDKN1A CHI3L1 CLK1 COX7A1 CPS1 CRP CST3 CTSB CTSD CTSS CXCL2 CYP2C8 CYP2D6 CYP2E1 CYP3A5 CYP7A1 DEFB1 DNAJB1 DUSP1 EGR1 FGL1 FOS FOSB GLUL GSTA1 GSTA2 HES1 HES4 HLA-B HLA-DMA HLA-DPA1 HLA-DPB1 HLA-DQB1 HLA-DRA HLA-DRB1 HLA-DRB5 HMGCS2 HPX HRG HSPA1B HSPA6 HSPB1 HTRA1 IFI27 IFI6 IGFBP1 IGFBP2 IGFBP4 IGFBP7 ITGB1 ITIH3 JUN JUNB JUND KLF4 LAPTM5 LBP LCN2 LGALS1 LIPA LITAF LYZ MAFB MAT1A MGST1 MLXIPL MT-ATP8 NNMT ORM2 PABPC1 PCK1 PGLYRP2 PNRC1 PSAP RHOB SAA1 SLC40A1 SLPI SPP2 TF TIMP3 TPP1 TXNIP TYMP TYROBP ZFP36
Column: 42003_2022_4075_MOESM6_ESM.xlsx-DE-Single_cell_differential_expression_analysis
Caption: malignant cells from the normal cell infiltrate (e.g., immune and stromal cells; Supplementary Data **3**)  Supplementary Data 3

Genes (96): AHSG AKR1B10 ALDH1L1 APCS ATF3 BHMT BTG1 C1QA C1QB C1R C9 CD14 CD74 CDKN1A CGNL1 CHI3L1 CLK1 COL18A1 COX7A1 CPS1 CRP CTSD CXCL2 CYP2A6 CYP2C8 CYP2D6 CYP2E1 CYP3A5 CYP4F3 CYP7A1 DEFB1 DEPP1 DNAJB1 DUSP1 EGR1 ERO1B FABP1 FGL1 FOS GADD45G GLUL GSTA1 GSTA2 HES1 HGD HLA-B HLA-DRA HMGCS2 HPX HRG HSPA1B HSPA6 HSPB1 HTRA1 IGF1 IGFBP1 IGFBP2 IGFBP4 IGFBP7 INSR ITIH3 JUN JUNB LBP LCN2 LGALS1 LIPA LITAF LYZ MAFB MAT1A MGST1 MLXIPL MT-ATP8 MYOM1 NNMT ORM2 PCK1 PDZK1IP1 PGLYRP2 PNRC1 PSAP RHOB SAA1 SAA2 SLC40A1 SLPI SOD2 SPON2 SPP2 TF TIMP3 TMPRSS6 TPP1 TXNIP TYMP
Column: 42003_2022_4075_MOESM6_ESM.xlsx-DE-Unnamed_1
Caption: malignant cells from the normal cell infiltrate (e.g., immune and stromal cells; Supplementary Data **3**)  Supplementary Data 3

Genes (96): ABRACL ACAT2 ACTB AFP AKR1B1 ANXA1 ANXA3 AP1M2 ARHGAP29 ATP1B3 BEX3 BIRC5 CAPG CCDC85B CCNB1 CCND1 CD7 CDC20 CDK1 CDKN3 CKB CKS2 CSRP2 CTSC CYBA DSTN EMP3 FABP5 FKBP1A FLNA GLA GNAS GSTP1 H2AZ1 H4C3 HMGB2 ID1 ID3 IL18 JAG1 KPNA2 KRT18 KRT19 KRT8 MARCKSL1 MDK MRPL11 MT1E MT1F MT1G MT1H MT1M MT1X MT2A MYL9 NMB NME1 NPPB NTS PCLAF PDLIM7 PEG10 PFN1 PHLDA1 PKM PPP1CA PRSS23 PTTG1 RAB5IF RABL6 RANBP1 RPL26 S100A10 S100A11 S100A13 S100A16 S100A6 S100P SELENOM SELENOW SH3BGRL3 SNRPB SPINK1 STMN1 TAGLN TCEAL9 TM4SF1 TPM2 TPM4 TUBA1B TUBB4B TUBB6 UBE2C UBE2S VIM YIF1A
Column: 42003_2022_4075_MOESM6_ESM.xlsx-DE-Unnamed_2
Caption: malignant cells from the normal cell infiltrate (e.g., immune and stromal cells; Supplementary Data **3**)  Supplementary Data 3

Genes (94): A2M ABCA1 ABI2 AHSG APP BAZ1B BCAM BPIFB2 CALD1 CCDC85B CDC42SE2 CDK19 CETN3 CHMP4A COL27A1 COL5A2 COLEC11 CSKMT CSNK1E CSTA CTNNB1 CTSB CTSZ CYP2D6 CYP2E1 CYP4F3 DAB2 DENND11 ENPP2 FABP1 FNIP2 FOXP1 FXYD1 GNAS HGF HMGCS1 HNRNPL IFI6 IGF2 ITGB1 JUND LAMB2 LGALS3BP LPP LY6E MARCKS MARCKSL1 MAT1A MSI2 MT1E MT1G MT1X MT2A NET1 NPTN NPW NR2F1 OGT PABPC1 PABPC4 PAG1 PALLD PBX1 PEG10 PGLYRP2 PLXNB1 PRMT2 RBP1 RNF145 RNF213 RPL26 S100A13 SEC14L1 SELENOW SOBP SPINK1 SPON2 ST3GAL1 TCEAL8 TCEAL9 TF TFF2 TFF3 THBS1 TIMP1 TPP1 TSHZ2 TSPYL1 UTRN VAT1 VCAM1 VNN1 WSB1 XRRA1
Column: 42003_2022_4075_MOESM6_ESM.xlsx-DE-Unnamed_3
Caption: malignant cells from the normal cell infiltrate (e.g., immune and stromal cells; Supplementary Data **3**)  Supplementary Data 3

Genes (98): A2M ABCA8 ABI2 ACACB ACSS2 ADIRF AHSG AKAP8L ALDH1L1 APP ARHGAP29 ATRN BEX3 BHMT BTG1 C1R C9 CALD1 CCDC85B CD59 CD74 CD9 CDC42BPA CETN3 CGNL1 CHMP4A CPM CPS1 CSKMT CTNNB1 CTSB CTSZ CYP2B6 CYP2C8 CYP2D6 CYP3A5 CYP4F12 CYP4F3 DYNLL2 FLNB FOXP1 FXYD1 GCGR GNB5 GOLGA8B H6PD HMGCS1 HMGCS2 HRG IFI6 IFIT2 IGFBP2 IGFBP4 ISG15 ITIH3 LGALS3BP LMO4 LPP LY6E MAGI1 MAT1A MLXIPL MSI2 NFIB NHERF2 NICOL1 NPW OGDHL PABPC4 PANK1 PBDC1 PCOLCE PGLYRP2 PNRC1 PPARA PTGR1 RNF213 S100A13 S100A16 SCPEP1 SELENOW SH3BGRL3 SLC25A47 SPON2 SPP2 ST3GAL1 STAT2 SVIL SYNE2 TEAD1 TF TPP1 TSHZ2 TYMP WDR45B WSB1 XRRA1 ZFP36L2
Column: 42003_2022_4075_MOESM6_ESM.xlsx-DE-Unnamed_4
Caption: malignant cells from the normal cell infiltrate (e.g., immune and stromal cells; Supplementary Data **3**)  Supplementary Data 3

Genes (94): A2M ABCA8 AHSG AKAP8L ALDH1L1 APOL2 ATG4B ATRN C1R C9 CD74 CETN3 CGNL1 COL18A1 COL27A1 CPS1 CTAG2 CTNNB1 CTSZ CYP2B6 CYP2C8 CYP2D6 CYP3A5 CYP4F12 CYP4F3 D2HGDH DYNLL2 FAAP100 FBXO31 FOXP1 FXYD1 GCGR GIGYF1 H6PD HGD HGFAC HMGCS2 HRG HSD11B1 IFI27L2 IFI6 IGF2 IGFBP2 IL11RA ITIH3 JUND LAMB2 LENG8 LGALS3BP LY6E MAGI1 MAT1A MLLT6 MLXIPL MT-ATP8 MT1X MT2A MYO15B MYOM1 NECAB2 NPW OGDHL PABPC1 PABPC1L PABPC4 PANK1 PARP10 PGLYRP2 PIGR PLXNB1 PPARA PRODH PSAP RHBG RNF213 RPL26 S100A13 SELENOO SELENOW SH3BGRL3 SPON2 SPP2 ST3GAL1 STAT2 SYMPK TF THBS1 TIMP1 TMPRSS6 TSHZ2 TYMP UROC1 VNN1 WDR6
Column: 42003_2022_4075_MOESM6_ESM.xlsx-DE-Unnamed_5
Caption: malignant cells from the normal cell infiltrate (e.g., immune and stromal cells; Supplementary Data **3**)  Supplementary Data 3

Genes (95): A2M ABCA8 ADIRF AHSG ALDH1L1 APP ARGLU1 BCL6 BEX3 BTG1 C1R C9 CALD1 CD59 CD74 CETN3 CHMP4A COL27A1 CSKMT CSTA CTNNB1 CTSZ CYP2C8 CYP2D6 CYP3A5 CYP4F3 FOXP1 FXYD1 GCGR H6PD HES1 HLA-DRA HMGCS2 HRG HSP90AA1 IFI27 IFI6 IGF2 IGFBP4 IGFBP7 ISG15 ITGB1 ITIH3 JUND LAMB2 LGALS3BP LMO4 LPP LY6E MAGI1 MARCKS MAT1A MDK MLLT6 MLXIPL MSI2 MT-ATP8 MT2A NICOL1 NPW PABPC1 PABPC4 PANK1 PBDC1 PEG10 PGLYRP2 PIGR PLGLB1 PLXNB1 PNRC1 PPP1R3B PRMT2 RNF213 RPL26 S100A13 S100A16 SAT1 SELENOW SH3BGRL3 SPON2 SPP2 STAT1 TCEAL9 TF THBS1 TIMP1 TRA2B TSHZ2 TSPYL1 TXNIP TYMP UBD VNN1 WSB1 ZFP36L2
Column: 42003_2022_4075_MOESM6_ESM.xlsx-DE-Unnamed_6
Caption: malignant cells from the normal cell infiltrate (e.g., immune and stromal cells; Supplementary Data **3**)  Supplementary Data 3

Genes (96): ABCG1 ACKR3 AKR1B10 ANKRD37 APCS ATF3 BAG3 BHLHE40 BHMT CALCA CCL18 CCL8 CD14 CD33 CD36 CDKN1A CHI3L1 COX7A1 CPS1 CRP CST3 CTSD CXCL2 CYP2E1 CYP7A1 DEFB1 DEPP1 DERL3 DNAJB1 DNAJB4 DUSP1 DUSP2 EGR1 ERO1B F13A1 FABP1 FGL1 FOS FZD8 G0S2 GADD45B GADD45G GLUL GSTA1 GSTA2 HLA-B HMCN1 HPX HSPA1B HSPA6 HSPB1 HSPH1 IER5 IFI27 IGF1 IGFBP1 IGSF21 IGSF6 JUN LBP LCN2 LGALS1 LGALS3 LIPA LYZ MAFB MGST1 MROH8 MYLIP NNMT ORM2 P2RY13 PCK1 PDZK1IP1 PNRC1 PTGR1 RCAN2 RERGL RNF135 RNF144B RPS6KA2 SAA1 SAA2 SAT1 SERPINH1 SHE SLC40A1 SLPI SOD2 TF TIMP3 TOX2 TPM1 TSC22D3 ZFAND2A ZNF556
Column: 42003_2022_4075_MOESM6_ESM.xlsx-DE-Unnamed_7
Caption: malignant cells from the normal cell infiltrate (e.g., immune and stromal cells; Supplementary Data **3**)  Supplementary Data 3

Paper: PMC9747808 (part 2 of 3)
